Source: Rummagene, which extracts columns of genes from supplementary tables. Genes are given as human symbols even where the study used another organism, and not in the table's order.

Genes (8): CYP1A2, CYP2C19, CYP2C8, CYP2C9, CYP2D6, CYP3A4, UGT1A1, UGT2B7
Column: 12906_2015_Article_965.nxml--DMEs
Caption: IC50 of the EEDS and specific inhibitors against each DME are presented in Table **3**  IC50 of EEDS on human DMEsInhibitors (μM)CYP1A2CYP2C8CYP2C9CYP2C19CYP2D6CYP3A4UGT1A1UGT2B7P-gp

Paper: PMC4683934
